Gene lists read by software from the paper's tables and supplementary files (Rummagene). Names were converted to human gene symbols, whatever the organism studied; row order is not kept.

Genes (9): ATP5PF, CD1A, CD1C, CD1D, F2, F3, F5, F7, F8
Column: Table_1.xlsx-Table_S1-Table_S1_Primers_for_verifying_the_mitogenome_structure

Paper: PMC10950942
